Paper: PMC7568723
Gene lists read by software from the paper's tables and supplementary files (Rummagene). Names were converted to human gene symbols, whatever the organism studied; row order is not kept.

Column: 41419_2020_3081_MOESM1_ESM.docx-2-Gene_name
Caption: Supplementary Text and Tables
Genes (9): VAV3, RNF40, LIMK2, RRAS2, CFL1, PFN2, CTNNB1, RPLP0, ROCK1

Column: 41419_2020_3081_MOESM1_ESM.docx-4-Unnamed_0
Caption: Supplementary Text and Tables
Genes (12): H2BC21, VAV3, VCL, RNF40, HSPA8, ERBB2, CFL1, ROCK1, GAPDH, AKT1, CASP3, MAPK3
